Paper: PMC11813922
Gene lists read by software from the paper's tables and supplementary files (Rummagene). Names were converted to human gene symbols, whatever the organism studied; row order is not kept.

Column: Table1.xls-Sheet1-Table_S1_The_carboplatin-resistant_DDR_genes_significantly_associated_with_the_OS
Genes (27): TAOK1, NONO, DDB2, POLR2L, ZRANB3, XRCC1, RRM2B, PRKDC, RAD21, GADD45A, ENDOV, CDK2, POLR2J, POLR2C, PARPBP, FANCM, PNKP, TONSL, BTG2, FOS, JMY, POLA1, HUWE1, UBE2T, FBXO6, XAB2, GADD45G
